Paper: PMC5024993
Gene lists read by software from the paper's tables and supplementary files (Rummagene). Names were converted to human gene symbols, whatever the organism studied; row order is not kept.

Column: pgen.1006245.s015.xlsx-SSC_Pyrosequencing-Gene
Caption: Validation of mosaic variants was also performed using pyrosequencing (**S11 Table**)  Pyrosequencing validation of de novo variants in the Simons Simplex Collection.(XLSX)  Click here for additional data file
Genes (21): INTS6, UGT1A10, CEP295, MED13L, LARP4B, CMPK2, KAT2B, VPS18, ANTXR2, IFT88, GPC5, KMT2E, PLOD3, MEGF11, ARHGEF16, NLRP7, SPDYC, CYP27C1, ECM2, SCUBE2, FAM91A1

Column: pgen.1006245.s010.xlsx-PairedTissueSpecific-Unnamed_1
Caption: reference allele (i.e. all mutations chosen for validation were false positives; S1 Fig and S3–**S6**)  Pyrosequencing of potential tissue-specific variants in paired samples.(XLSX)  Click here for additional data file
Genes (7): SLC9A5, NDUFS3, SNRNP35, PHKG1, QRICH2, TAB1, GRID2
